Gene lists read by software from the paper's tables and supplementary files (Rummagene). Names were converted to human gene symbols, whatever the organism studied; row order is not kept.

Genes (407): ABCC1, ABCC5, ABHD12, ACADSB, ACO1, ACSF2, ACSL1, ACSL3, ACSL4, ACVR1B, ADAM23, AEBP2, AGPAT3, AGPS, AHCY, AIFM2, AKR1C1, AKR1C2, AKR1C3, AKT1S1, ALB, ALOX12, ALOX12B, ALOX15, ALOX15B, ALOX5, ALOXE3, AMN, ANGPTL7, ANO6, AR, ARF6, ARRDC3, ASNS, ATF2, ATF3, ATF4, ATG5, ATG7, ATM, ATP5MC3, ATP6V1G2, AURKA, BAP1, BCAT2, BECN1, BEX1, BMAL1, BNIP3, BRD2, BRD3, BRD4, BRD7, BRDT, BRPF1, CA9, CAMKK2, CAPG, CARS1, CAV1, CBR1, CBS, CCDC6, CD44, CD82, CDC25A, CDCA3, CDH1, CDKN1A, CDKN2A, CDO1, CEBPG, CGAS, CHAC1, CHMP5, CHMP6, CHP1, CIRBP, CISD1, CISD2, CISD3, CLTRN, COPZ1, CP, CPEB1, CREB1, CREB3, CREB5, CS, CTSB, CYB5R1, CYBB, CYGB, CYP4F8, DCAF7, DDIT3, DDIT4, DDR2, DECR1, DHODH, DLD, DNAJB6, DPP4, DRD4, DRD5, DUOX1, DUOX2, DUSP1, ECH1, EGFR, EGLN2, EIF2AK4, EIF2S1, ELAVL1, ELOVL5, EMC2, ETV4, EZH2, FABP4, FADS1, FADS2, FAR1, FBXW7, FH, FNDC5, FTH1, FTL, FTMT, FURIN, FXN, FZD7, G6PD, GABPB1, GALNT14, GCH1, GCLC, GDF15, GJA1, GLRX5, GOT1, GPAT4, GPT2, GPX2, GPX4, GRIA3, GSK3B, GSTM1, GSTZ1, HBA1, HCAR1, HDDC3, HELLS, HERPUD1, HIC1, HIF1A, HMGB1, HMOX1, HNF4A, HRAS, HSD17B11, HSF1, HSPA5, HSPB1, IDH1, IDH2, IFNA1, IFNA10, IFNA13, IFNA14, IFNA16, IFNA17, IFNA2, IFNA21, IFNA4, IFNA5, IFNA6, IFNA7, IFNA8, IFNG, IL1B, IL6, INTS2, IREB2, ISCU, JDP2, JUN, KDM3B, KDM4A, KDM5A, KDM5C, KDM6B, KEAP1, KIF20A, KLF2, KLHDC3, KLHL24, KRAS, LAMP2, LCE2C, LCN2, LIFR, LIG3, LONP1, LPCAT3, LURAP1L, LYRM1, MAFG, MAP3K5, MAPK1, MAPK14, MAPK3, MAPK8, MDM2, MDM4, MEF2C, METTL14, MGST1, MIB1, MICU1, MIOX, MLLT1, MLST8, MMD, MMP13, MPC1, MT1G, MT3, MTCH1, MTDH, MTF1, MTOR, MUC1, MYB, MYCN, NCF2, NCOA3, NCOA4, NDRG1, NEDD4, NEDD4L, NF2, NFE2L2, NFS1, NGB, NNMT, NOS2, NOX1, NOX3, NOX4, NOX5, NQO1, NR4A1, NR5A2, NRAS, NUPR1, OSBPL9, OTUB1, OXSR1, P4HB, PANX1, PANX2, PAQR3, PARK7, PARP1, PARP10, PARP11, PARP12, PARP14, PARP15, PARP16, PARP2, PARP3, PARP4, PARP6, PARP8, PARP9, PCK2, PDK4, PDSS2, PEBP1, PEDS1, PEX10, PEX12, PEX2, PEX3, PEX6, PGD, PHF21A, PHKG2, PIEZO1, PIK3CA, PIR, PLA2G6, PLIN2, PLIN4, PML, POM121L12, POR, PPARA, PRDX1, PRDX6, PRKAA1, PRKAA2, PRKCA, PROM2, PSAT1, PTEN, PTGS2, PTPN18, PTPN6, QSOX1, RARRES2, RB1, RBMS1, RGS4, RIPK1, RPL8, RPTOR, RRM2, SAT1, SCD, SELENOI, SELENOS, SESN2, SETD1B, SIAH2, SIRT1, SIRT3, SIRT6, SLC11A2, SLC16A1, SLC1A4, SLC1A5, SLC25A28, SLC2A1, SLC2A12, SLC2A14, SLC2A3, SLC2A6, SLC2A8, SLC38A1, SLC39A7, SLC3A2, SLC40A1, SLC7A11, SLC7A5, SMAD7, SMG9, SMPD1, SNCA, SOCS1, SOX2, SQSTM1, SRC, SREBF1, SREBF2, SRSF9, SRXN1, STAT3, STING1, STK11, STMN1, SUV39H1, TAFAZZIN, TF, TFAM, TFAP2A, TFRC, TGFB1, TGFBR1, TIMM9, TLR4, TMBIM4, TMSB4X, TMSB4Y, TNFAIP3, TOR2A, TP53, TP63, TRIB2, TRIB3, TRIM26, TRIM46, TSC1, TSC22D3, TTPA, TUBE1, TXNIP, TXNRD1, TYRO3, UBC, USP11, USP35, VCP, VDAC2, VEGFA, VLDLR, WWTR1, XBP1, YAP1, YTHDC2, YWHAE, YY1AP1, ZEB1, ZFP36, ZFP69B, ZNF419
Column: elife-100923-supp2.xlsx-ferroptosis-Supplementary_File_2_Ferroptosis-related_genes

Paper: PMC12129453
